Paper: PMC6889178
Gene lists read by software from the paper's tables and supplementary files (Rummagene). Names were converted to human gene symbols, whatever the organism studied; row order is not kept.

Column: 12969_2019_Article_373.nxml--Gene
Caption: See text for descriptionCXCL9CXCL10CXCL11IGHG1IGHG3IGHMAGERKLRC4-KLRK1TNCELANE
Genes (7): AGER CXCL10 CXCL11 CXCL9 ELANE KLRC4-KLRK1 TNC
